Paper: PMC11615044
Gene lists read by software from the paper's tables and supplementary files (Rummagene). Names were converted to human gene symbols, whatever the organism studied; row order is not kept.

Column: 41467_2024_54975_MOESM3_ESM.xlsx-B-Genes_of_the_eMEKi_signature
Genes (64): ETV4, HMGA2, ITGA2, PROX1, SPRY4, COL13A1, SLC45A3, TNS4, GMFG, WSCD1, DUSP6, MILR1, NT5E, CALB2, NOG, RHEBL1, IGFBP1, ETV5, IL31RA, NTSR1, AREG, PTX3, SCG2, CST4, ASB2, CD22, VGF, ANKRD22, DCLK1, ISM1, MMP1, KIAA1549L, EREG, ETV1, LCK, VSIG1, MUC5AC, FOXL1, PRDM8, CACNA2D4, CST1, CAPN8, LAT2, ABCA10, IL37, CLDN2, ACOX2, FOSL1, MYH15, GPR3, POLR3G, STMN3, HMGA1, HAS3, IL1A, HS3ST1, PHLDA1, SRPX2, SHISA2, TOX2, EGR1, DUSP4, SLCO4A1, C6orf141

Column: 41467_2024_54975_MOESM9_ESM.xlsx-B-Genes_of_the_human_mapCAF_signature
Genes (22): TNC, CDH2, MME, CALB2, CDH13, EPYC, HS3ST3A1, LOXL2, TFPI2, PLN, ACTG2, BNIP3, CNN1, STMN2, POSTN, ST6GALNAC5, ITGA5, IL6, SLC38A5, SPOCD1, TREM1, TMEM158
